Paper: PMC10353998 (part 15 of 25)
Gene lists read by software from the paper's tables and supplementary files (Rummagene). Names were converted to human gene symbols, whatever the organism studied; row order is not kept.

Column: 41467_2023_39965_MOESM12_ESM.xlsx-RI_WTvsR634Q-_These_data_were_generated_with_rMATS_turbo_31_package_v4_1_1_with_default_statistics_and_column_naming_
Caption: and exon skipping events 277 compared to 536, respectively, Supplementary Fig. 4g–i, Supplementary Data **9**  Supplementary Data 9
Genes (2335): NEK1, ABCB6, PCNX2, NDUFV1, MYD88, EPS8L1, EPN3, MBD6, ATP1A3, AKT1, RBM25, XPO1, RPS9, TNFRSF10B, PRRG2, PTPN6, DENND4C, NIP7, SEPTIN4, EIF4G1, KATNB1, DNAJC11, PIH1D1, MROH6, CIRBP, FSTL3, GPATCH4, NECAP2, MAST2, CPNE3, LGALS9, MMS19, VDAC2, PIGV, CARS1, CANT1, SALL3, ASL, SLX4, KDM2B, DVL3, ACAD8, LAMB1, NT5C3B, RPL18, SUN2, ABCF3, PICK1, GTF3C2, ARAP1, RPL37A, NNT, PRKAG1, UBA52, TRMT13, ATP13A2, DECR2, TBL3, BAIAP2L2, PSMD13, PLSCR1, PIAS3, CDC42SE1, SLC41A3, EPS8L2, NKTR, ATG3, ZSCAN21, BTN3A1, HAX1, ELMOD3, ARMC10, CARD8, SPRYD3, TMSB4X, MACROH2A2, SLC27A1, N4BP2L2, PDZD11, RPP30, DDX1, KCNMA1, NFE2L1, SLC22A5, HNRNPU, CEP131, PSMB4, AASS, ATXN7L2, DDX19A, RABEPK, SCN1B, ZNF593, SNX16, TLE2, TAMM41, EFCAB14, DERL2, CPNE1, SNRPE, RPL10, KLHDC2, BIRC5, NOC3L, PIN1, FCHSD1, PRR19, MMP11, RNF213, ACADVL, TOX4, NADSYN1, WHRN, TM7SF2, HIRIP3, MIIP, GPT, SRSF5, LAMA1, RPL9, RAB11FIP1, DNHD1, ABHD17A, EEPD1, PPIE, NDUFS2, DYNLT4, MAP2K2, CHKB, HNRNPA1, HNRNPL, CERT1, DDX39B, PRMT2, PLPPR3, TERF2, SMYD2, ZNF154, LRCH4, CREB3L2, RLIG1, FXR1, ADD1, ATF3, POLL, PINK1, RAVER1, CDC37, PKD2, AMBRA1, FAM135A, GET4, IFT88, RAD54L2, KDM3A, EEF1A1, KANK1, ARHGAP32, MYL6B, SNX17, MFN1, ANKS3, DDIT3, MYL3, MSH5, ZNF232, ZNHIT6, CERS4, MTMR11, VARS1, CHRNB1, CEP192, YIF1A, PIDD1, IZUMO4, MTHFD2, SLC47A1, DDX55, TCF7, EPN2, RPL31, ADCY6, AQP10, NBEAL2, PPP2R2A, EEF1D, PPP1R16A, ITGA3, SEC14L1, LARS1, RHBDF2, METTL5, COL3A1, SGTA, SDC3, RNF40, MAP3K14, G3BP2, DMTN, SLC5A6, CEP350, EFCAB7, RCHY1, ZC3H11A, CLPTM1L, BCKDHA, MFSD2A, MCM3AP, SRP54, CTC1, VIM, BICD2, ALKBH6, SCRIB, TNS2, TRPV1, DDB2, TSFM, AKR1B1, EPHB6, DBNL, ZNF181, ZC3H14, ZNF12, DCAF13, COL7A1, SIRT7, DNM1, CXorf38, PIGO, HAUS7, AK2, TRMU, PTBP2, KTN1, DENND6B, MAP3K7, VWA5A, GTF2H2C, SMOX, P4HA2, VPS26C, COX4I1, HCN3, SERPING1, HYPK, TMEM176A, ZSWIM8, CEP104, USP15, HIP1R, TMEM116, AAAS, STARD3, OAZ1, CLCN2, GGNBP2, EPB41L2, RUFY1, ACBD5, ATRIP, DGAT1, TRIM69, PLAT, TAF1C, RNF167, CHD8, EDC4, CDK11A, ELMO2, CTSL, POLR1C, WDR11, PABPC4, DGKA, DUS3L, PTPRF, CCAR2, ZDHHC12, COL1A1, MITD1, TDRP, ARHGEF18, EIF3F, HMBS, DPM2, CALB1, F2, CYP2W1, TRMT6, GGA2, FAAH, CAD, IQCC, RABGGTB, OGT, PRC1, NEK8, NUCB1, TRPV6, RPS4X, PAXX, ANKRD13B, RHOC, SH2D3A, C1D, MRPS22, NEURL4, SIRT2, TAFAZZIN, DCTN1, ACAD11, SLC20A1, DDX23, SSR4, AP5Z1, ZMYM2, MARCHF6, NOL8, CARS2, SYTL1, SKIL, PML, SRRM1, PPP1CA, SLC2A6, ZNF10, SNRNP25, PTPRZ1, ITGB4, PPP2R3B, BCKDK, TRAPPC4, PPIG, FARSA, MTHFR, MOV10, TTLL3, GMPPB, NUBP2, CLU, HSPA4, ACAA1, CCDC57, USB1, SLC12A4, FES, CCNB2, BTBD19, CSNK2A1, NDUFS7, NSMCE1, SMARCC2, HNRNPH1, CUEDC1, SIPA1L1, TMEM120A, KIAA1217, GSTK1, LEMD3, TRPM4, S100A13, SFT2D1, SPECC1L, NPIPB4, ARHGEF40, DDX11, RPL19, CTSF, GUK1, AKAP8L, KCNH8, PNISR, CDCA2, ADAM17, CHTOP, EML2, PLD3, MAP3K1, REV1, RRM2, ZFC3H1, CLUH, PPM1M, DGCR8, COQ6, NEDD1, ISYNA1, SASS6, PSMC2, NCK1, LAS1L, STK11, LPCAT4, ZNF76, MYBBP1A, NR2C2, ASPSCR1, STAT2, POLR2I, SGK1, PGAP2, ERLIN1, WDTC1, DPP4, ACP2, RGP1, ITGB1BP1, HLA-C, SYMPK, RND1, SEC31B, STX10, NECAP1, SLC37A4, TSNAXIP1, IDH3A, TSC1, ACVR2B, CD82, B3GAT1, CTPS1, PPP2R5D, SLC29A1, WDR81, CDIN1, KIF12, HTRA2, NUCLEOLIN, ROBO3, TTC3, PPP2R2D, RBM45, PRIM1, PPIA, RPLP1, MPHOSPH8, EGLN2, CCDC183, CREBZF, HNRNPC, MSL1, SLC39A9, ERCC2, SEC24C, NDUFB10, SLC35B1, HSF4, NXF1, PARP1, MRPS18A, HSF1, RPAIN, TCAIM, WHR1, MEGF6, DGCR2, IFT140, CDK13, TKFC, MAPK15, YWHAB, SPINT2, NMRAL1, WDR24, MXRA8, EIF4A1, GRN, UNC45A, TRIM45, ARHGAP35, WDR83, NRP2, RABL6, XAB2, LAMB2, HOOK2, TACO1, NEK5, NUDT6, KPNB1, DDX5, PRRC2A, LZTR1, PTBP1, FAN1, TJP2, STX4, CSNK1G2, RSRP1, MCF2L2, MRPS24, GNL3, CCDC90B, DET1, TPP1, RAD52, EIF1, RNF220, UQCRQ, NAPA, NR1H3, MTG1, BLTP2, PPP1R8, BOLA3, B4GALNT3, ATG9A, METTL25B, HFE, DDX3X, MBNL2, P2RX4, DCDC1, BBS1, NPHP4, DPEP1, TMEM218, ABCA7, TRPT1, WDR70, HDAC6, CTSA, ZFAND2B, WDR74, TATDN1, GNAS, MAP7D1, NOSIP, GAK, ANKZF1, GTPBP3, OBSL1, HECTD3, MEN1, ADAM9, TECR, ACTR10, ITGA7, PNKP, ARSA, FANCG, ATR, DVL2, ALG9, WDR97, PSME1, CDK5RAP3, OCEL1, SYVN1, POMK, KRT8, TRAPPC11, NOP56, ABCC10, SSB, CIMAP3, UCK1, GLG1, CCDC157, HK1, INTS6L, GMPR2, DUS4L-BCAP29, HSPA9, PARP9, ASAH1, YARS1, POLE3, KLF4, CCNDBP1, OGG1, SLC25A3, CNBP, SF1, MRNIP, FLNA, MINK1, RPL10A, RPS2, ARHGEF4, IFT80, RPS6KB2, B2M, TOP3B, CCDC88A, SETD4, LYPLA2, PIK3C2B, LONP1, MICALL2, CLCC1, ELOVL1, FAM219B, CFB, UGP2, ST3GAL1, RNH1, SGSM3, FZD6, GON4L, PKN1, RAB7A, DALRD3, ARID5A, NCAPG2, HTT, CSF3R, BCS1L, HMGN2, RETREG2, CNTROB, CPNE2, UQCRC1, ZCCHC18, LSM7, TLN2, PSMA1, GRSF1, CTSD, ARAP3, ITSN2, MAT2B, NAALAD2, FUS, VMA12, NF1, DNAJA3, GORASP1, SAT2, NIT1, PLK2, ZNF317, SEMA3B, VPS13D, IRF7, RAB3IP, RGL2, C19orf33, NUP85, SYCP3, SPATA7, WDR46, QRICH1, GBA2, PQBP1, KIF2A, USP5, BRAF, MCOLN1, SNX27, COLEC12, GSTZ1, UBR1, MTMR2, SLC7A6, KIF5A, FZR1, FASTK, TGOLN2, CSTPP1, TIMM21, HID1, SYNE1, SIDT2, PORCN, KIF1A, COL6A3, DYNC1I2, WDR12, VEPH1, CTCF, IMP4, GTPBP4, C2CD2L, STMN1, L3MBTL1, CEP95, ADGRB2, TTC5, EXOSC2, GATM, MOGS, CDK2, ATF4, NGDN, FKBP2, RGS4, PRPF40B, TTC19, LAMTOR5, MAPKBP1, CYP2C8, SMARCB1, CDK16, CUL9, UPF1, ACAD9, HNF1A, NCAPD2, GLYR1, POGLUT2, IKBKB, XPOT, RPS26, PTPRM, CD55, NME3, INTS6, NIT2, PDLIM4, CTSK, RPL11, ACTG1, DDX17, GMPPA, ACTB, NT5C2, IRF3, ACP6, MAPK8IP3, SMARCE1, ZNF266, BUD23, NPRL2, MAGED1, UAP1L1, YIF1B, XBP1, CEP170, RPL17, DISP1, NARS1, STUB1, MMS22L, CRYAB, SKP2, PSMC3IP, RGS1, CRIP2, UBXN4, INTS8, SF3B1, CTNNB1, ZNF276, TMEM259, ARRDC1, OSGEPL1, COG2, AMD1, MECR, GCDH, EFCAB12, PRR11, DLG3, DNAJC7, MRPL4, NR1H2, GLYCTK, DNAJC2, MARF1, SPAG7, RELA, GGTLC2, MAGIX, EIF4G2, CFH, OS9, TBC1D10A, EIF3B, IL32, SF3A2, ANKRD28, CC2D1B, SORBS3, CDIPT, NOP16, ARHGAP26, RNASEH2A, DCTN2, ITGA5, MYSM1, GSS, OTUB1, WDR6, AQP3, DCAF11, FBXW5, TRNAU1AP, TRIP6, MCAM, INO80E, HYOU1, SUPT6H, EGR2, DNAJB1, DNMT1, MAPK10, ECI2, PMPCA, PHF7, UBE3A, FGB, GABARAPL1, ESYT1, REPS1, RPL8, USP34, ZZZ3, PPOX, IFI16, PRODH, SETMAR, HNRNPA2B1, BMI1, CIAO1, FGG, TCF4, RAD23A, PLAGL1, LUC7L, KRT18, LRRC41, PLCB2, PPME1, CUTA, NSUN5, TCEAL4, HAGHL, DDR1, ULK3, CCDC9B, MTO1, CSK, STXBP2, RPGR, CCNK, PISD, PSEN2, GPAA1, SEMA4B, MYL6, KIFBP, LMLN, MOK, HLA-A, ZFYVE19, MANBA, MTCH1, PRAM1, USP39, SLC48A1, RIPOR1, HEXD, RPS15A, SHISA5, TMEM191C, MYRF, PHIP, CYP1A1, BDH2, PDHB, PTPN21, MAF1, CLMN, ELAC2, PPP1R12A, VAMP1, DOCK9, CASP2, CNOT3, VPS16, STAT5B, STARD9, MAU2, FMNL1, RPS6KB1, ACAD10, TBC1D25, RBM3, NSMAF, USP20, METTL4, CCS, HDAC1, BRD2, TPPP3, RAD9A, TSEN2, PNPLA7, MACF1, PITPNM1, DUSP18, OCIAD2, OBSCN, CARNS1, PPP1R12C, KRT17, TRIM33, ZFP62, ZMYM3, PRDM5, ADAMTS10, POMZP3, TP53, PSMC5, IGHMBP2, RREB1, MARS1, MRPL55, FBXO9, WDR73, GPC1, HDGF, CNPY3, ANKRD11, ZNF711, EIF2B5, BICDL2, ALAD, FHIP2B, HNRNPUL1, DPAGT1, EPSTI1, MORF4L1, CLK1, AKR1C2, UBE2T, PTP4A3, FAM76B, IDH3B, ILKAP, ZBTB17, HARS1, MUTYH, MTX1, TMEM41B, ELP5, ATG4D, PHKG2, UNC119, SLC2A4RG, KDM5D, ZMYM5, EXOSC9, ZNF226, CCNG1, KRIT1, SPNS2, WDR45, MCRIP1, RMC1, ARL8A, PRKCSH, FANCI, FSCN2, LCOR, SPDYE5, SEC14L2, EML3, GALE, MOSPD3, ANKHD1-EIF4EBP3, ITGA10, ARID1A, ABCB8, ZCCHC8, CDCA3, SAMD4A, NUP54, SZT2, CYBA, NPIPA1, DDX27, CRTC2, GPD2, SNX15, PLOD3, MED13L, MAGOHB, ATP6V0B, SORD, TMC6, ZYX, ZNF383, CLCN7, AP1G1, KRTCAP2, EIF3I, SFI1, MLX, SPATA20, SKIC3, TEPSIN, SCRN2, GFUS, TRMT1, USE1, TRPM7, GIGYF1, TRIM66, VPS28, MYO15B, BRAT1, CETN2, CRB3, ATG13, HERPUD2, AVIL, NISCH, ERLIN2, TMEM222, MFF, TPM4, ABCG1, EMD, HSPH1, C1orf35, NME4, KLK5, MED17, FTSJ3, MYO1F, NMT1, AIFM1, SMIM7, KAT8, VCP, CRACR2B, MPV17, DBN1, KLHL21, MZF1, RPAP1, MFAP2, PLCD1, TUBGCP6, CCN1, PSMA4, MIER1, ARHGAP27, CACNA2D3, GET1, POLR2G, CNTN2, CYB5D1, SLC38A7, CCDC180, UBXN1, DHX57, SLC33A1, SLC25A37, RELB, CD276, ERICH1, DNAJC4, RELL2, PMEL, GRIP2, THBS1, TNNT2, WDR55, EIF5, PITRM1, LMBR1L, IRF9, BLVRB, TGFB1I1, ALDH3A2, FLNB, LOC102724159, SLC6A9, SIGMAR1, NDUFS3, RPS27, TMEM106A, NHERF4, JMJD8, PSMB10, PYCR1, PTK7, IL17RC, PSMA2, NEXMIF, PNPLA6, CENPT, SEC13, LIME1, STARD3NL, RPS16, PARN, DRC4, GBP1, CWC15, CLK3, PABPC1, TMEM205, RASGRP4, PCYT1A, CD46, PCBP4, HRAS, JMJD7-PLA2G4B, CAPN1, NOL3, NDUFA5, EPHB2, NUP88, HELZ2, INTS11, TUBGCP4, HSP90B1, DOCK6, SLC10A3, EPC1, RPL38, CLN3, ABTB1, HNRNPM, TAF1D, CDCA5, DHX8, SNX32, ITFG2, SUGP2, SHPRH, NPC1, STX18, TMEM175, SULT1A2, BEST1, ARHGAP23, KIF5C, NEK9, DPH1, FGFR1, YBX3, KIZ, TUBA1B, TIAL1, C6orf136, GNPTG, TMEM25, POLK, ZSCAN25, ALKBH2, NT5C, PTCD3, CERS2, SLC50A1, ILK, IGSF9, FCGRT, BMAL1, GTPBP2, CSNK1D, SRSF4, TBCE, RAP1GAP, NPR2, APBB3, CCKBR, ARL16, POP5, IFFO1, NUP214, PFDN5, ZFAND1, PSMD8, RPS17, CHD4, STAR, G6PC3, CYB5R2, DDX47, ZNF598, MLXIP, EMG1, ADAMTSL1, RPS11, FBXL6, CHMP2A, ATP13A1, PRPF31, RBCK1, SIRT6, DGKZ, TMED9, EED, EIF3E, DDX24, MTHFD1, PI4KA, CHMP2B, PHB2, NDRG2, ATAD3A, ASIC3, SRSF2, PPP1R35, B9D1, SART1, RASGRP2, PBXIP1, RBM33, LEMD2, RNPEPL1, AXIN1, CPSF1, IFT43, ELP1, THOC1, KCP, TIMM10B, GPATCH2L, ZKSCAN1, QKI, NCAPH2, BAX, COQ8A, GPS2, MKRN1, AACS, SNRPA1, MARK2, CIZ1, SUN1, PDE1B, SMTN, GSTP1, LLGL2, BIRC2, ARHGAP33, B4GALT3, NCKIPSD, SLAIN2, HEY1, MED23, U2AF1L4, ANKRD13D, SRRM2, GIT1, SUOX, ESYT3, MAN2A2, TSPYL2, B3GALNT1, TMEM98, PIGT, SPSB3, PIP4P1, BRMS1, FNBP1L, NUDT8, TAF6, GARS1, ADHFE1, MAP1LC3A, FBL, PRKRA, ANO7, CHCHD5, FLII, TRIM41, P3H3, PHYHD1, CCDC78, PHGDH, AKNA, RAPGEF3, TMX2, MPDU1, LRRC51, TNS1, CLEC2D, STK16, SELENOS, OXA1L, DENND5A, CALCOCO1, GRINA, COPS3, ADAR, COL1A2, SRSF1, RRP8, MAP3K12, GPS1, LAT, CAPN11, PPP4C, EOGT, RIOK3, RAB37, NKIRAS2, RGL3, HADHA, PCSK7, C1orf174, SPEG, CAST, NOP53, SELENOM, SLC12A6, TIMM17B, GTF3C1, FADS3, L3MBTL2, TPR, NUP35, DEDD, INTS3, ZNF3, GTF2F1, POR, FAM133B, RHOT2, ATRX, SLC25A39, EYA1, KLHDC4, ENDOV, ZNF653, HEXA, ELF3, TNS3, MTA2, WRAP53, RMND5B, PHC1, MUS81, SELENBP1, NPHP3, TAB3, COMMD7, MRPL49, SREBF1, BCL3, TMEM147, AMDHD2, ENTREP1, QTRT1, STRA6, KPNA2, KDM5B, TBK1, MATR3, BTBD3, SAMHD1, RWDD2B, CHMP1A, RNF215, LRAT, CYTH2, RPL30, SYNE2, TNFAIP3, ILF3, RPRD1A, FTSJ1, TUBB6, MIF4GD, DPP7, NAALADL1, IFT27, RANBP1, USF2, METTL17, CLK4, CNKSR2, PHF19, RASSF4, LSR, HSPE1, MCM7, LRSAM1, ABHD14A-ACY1, STAT3, SLC33A2, PIK3CA, PHLDB1, SETD6, BCLAF1, LIN37, HSD17B4, EIF4A2, ADGRD1, SCYL1, EGFL8, DDX56, IPO4, ARF1, ENO2, EIF3G, SLC7A6OS, EXOSC8, MYO15A, TDG, TMEM208, COPA, ACO2, CDCA7, HPN, HACL2, RBMX, SPG7, CYB5A, WDR90, DNAH11, TEFM, MYH7B, ORC2, PNPT1, MBD1, FLT4, EPHA1, UVSSA, IFT122, DENND4B, COMMD4, DDX52, TMEM80, CYP3A5, UBC, THOC6, PLSCR3, ARHGDIA, ARPC3, PDGFC, SMARCA1, PILRB, CXXC1, NDUFA10, RAB4B, ING4, TFAP4, HNRNPH3, ZNF714, CHTF18, NUDT17, PROSER3, QARS1, UBQLN1, ADA, IFRD2, LIMD2, RGS12, MAN2B1, PIGS, PLEKHG3, ARSJ, ZCRB1, SSX2IP, SEPTIN5, ASXL1, ZNG1A, NR2C1, DCXR, DARS2, PTPN18, LIMS2, USP42, EFTUD2, BBS2, REX1BD, BTN3A3, MED12, PCDH18, EEF2KMT, KAT6B, CAPN2, BHLHE40, MTUS1, WDR13, RBM8A, ZNF446, RINL, KCNH2, HDAC10, THUMPD1, PDPR, RPL13A, UROD, OGFOD2, RPP21, MRPL20, NDUFAF7, WWP2, SLC2A1, FXYD5, LLGL1, ZBED11, PRP4K, STAT6, CELF2, TMEM234, NBPF14, ZBTB21, AMZ2, CDK10, POGZ, PFKL, NONO, AEBP1, HADH, CDK4, STOML2, MRRF, PGAP1, E4F1, FLOT1, NELFE, FAM107A, JTB, ZMIZ2, CAMK1, TSPAN4, EXOSC3, PTGS2, DVL1, TTC8, PACS2, EIF3D, FTH1, PSME2, RNF126, DRG2, SCARB1, PODXL, DUOX2, CHD6, IL11RA, ALS2CL, TBCA, TPCN1, ATG16L1, NBPF26, FN1, PSMD4, AP3D1, NUMA1, BCL2L11, DMKN, MCM9, MFAP4, RANGRF, RIOK1, RPL13, MRPL52, PPP5C, MYL7, FAM50A, ZNF300, RAN, CENPV, AARS1, NAA40, FDXR, DMAP1, HINT1, MPDZ, PHF12, ABCD4, NAA10, MAP3K6, TCEA2, RBM6, CCDC28B, HNRNPLL, MAEA, KAZN, UCKL1, ZNF692, RMP64, APEH, RPL12, CCT8, NDEL1, SOCS2, LMNA, AQR, AGER, HGS, DPP3, SEC23A, TAPBPL, CAPN12, RPLP0, SCFD1, ARHGAP9, GAPDH, RPS10, TPM2, PAN2, TASOR2, RACK1, ARHGEF1, ELOB, PER1, FDX2, SPACA6, TRIM28, SSH3, MLST8, ZFYVE26, NAT9, SPOCD1, CENATAC, RHBDF1, TYMP, PSMC4, IBTK, CENPX, TROAP, PHPT1, TSLIG2, SEPTIN3, GCA, SLC25A1, MYO18A, PCCB, F11R, AZIN2, MTA1, KRI1, CC2D2A, IFT172, TCOF1, ISCU, PWWP3A, C8orf58, COQ10A, POLM, SLC3A2, CIT, USP16, CEP120, SHFL, POMT2, MAP4K2, UBE2D3, PADI2, ATXN2L, TSPAN31, FLAD1, RRAS, MROH1, PRICKLE4, ZDHHC13, PDCD2L, PLEKHA1, KDM6A, PSMD12, BSDC1, MGAT4B, EXOC3, ZC3H18, PLEKHJ1, CBARP, NEU1, CCHCR1, SCARB2, ARHGAP45, BECN1, CELSR3, ABHD11, RAB34, RNF207, ABCG4, EFNA1, LARGE1, PIGQ, DHPS, CTSH, MSTO1, TRAF4, MKS1, PRPF39, RPSA, NAGPA, NAPRT, LARP1B, DIABLO, MAMDC4, UNC93B1, HELLS, GBF1, IDI1, ECH1, COP1, VPS52, GNB3, CREB3L4, ZFPL1, SAP30BP, TMEM33, ABCA2, VPS13B, RPL4, HSPD1, CPT1C, SCAMP2, ABHD16A, TTC14, LTA4H, DHX38, ANXA5, MAN2C1, SAMD8, PXDN, ATP5PO, PIGH, CFAP298, ATG4B, DXO, POLD1, DDX51, MPIG6B, SUPT7L, ZBTB35, APBB1, TMUB2, IDE, ACHE, ANXA2, ZNF7, TMTC4, NDUFB9, PHB1, ALOX15, NPHP1, MSL3, ECM1, GRB7, PDZD7, NSD1, THOC5, AP1G2, RAB24, B4GALNT4, FAM241B, BRD9, ARGLU1, RPL3, MCRS1, COL9A3, SETDB1, CNST, RPS15, MKNK2, FBRSL1, CCNL2, OTUD5, ARHGAP21, PLEKHH2, CTDNEP1, CELSR2, ERBB3, KMT2E, RAD50, HDLBP, WDR48, TSC2, PLXNB2, GSDMD, TRIM22, ARL6IP4, YKT6, ATP5MC1, NICN1, OST4, RNF44, PFAS, PRX, CMYA5, EIF6, RASSF7, RABGGTA, METTL3, RPL18A, NELFCD, CACNA2D2, VPS37A, DNAJB12, NCOR2, SUSD2, INVS, AHCY, UHMK1, CCDC159, TEDC2, AFTPH, TMEM132A, LARP4, RBM39, EHMT2, PMM1, ATP7B, RRP12, CPT1B, DDX41, CTSC, SCHIP1, H2AZ1, RBM5, DSN1, YJU2B, PTTG1, FMO5, ACBD4, ILF2, VARS2, EPCAM, TNRC6A, PLPBP, SSRP1, CAPRIN2, A2M, PLD2, FCSK, OLFML3, PDE4DIP, CARM1, PSMD10, DCAF15, KDM3B, NECAB3, ABL2, POLR3GL, PLXNB1, NABP1, MST1, MICU2, GRM2, RUVBL2, PHF1, DNAJB2, LAG3, COMMD3, CFAP119, ARFRP1, NUDT5, ZNF577, YIPF3, KDM5C, TINAGL1, NDUFA11, KLF8, TSTD1, G3BP1, ANKRD54, EXOC3L1, GOLGA2, RSL24D1, MRPL23, CCDC14, ZFP69B, HEMK1, EFHC1, DYNC1LI1, FBXO27, CLPP, MPPE1, TTC31, RPL7A, TK2, SLC66A1, GGA3, TUBA1A, EHMT1, RSRC2, UBXN6, CASKIN2, NUDCD1, NRBP2, GRK2, TNFRSF25, COL4A1, FIG4, MCRIP2, TAF15, SNAP23, SH3TC2, BCO2, SARM1, TRA2A, ZGPAT, TARDBP, XRCC1, KIAA1671, CLTCL1, CREBRF, PKD1, NEIL2, DHRS12, TAF9B, DYNC2H1, ARHGEF16, REXO2, POLR2E, SEPTIN7, ITGA2B, SBF1, KRABD2, PAF1, DNASE1, GLS2, TCIRG1, TJAP1, HMG20B, KMT2D, PPP2R1B, EXOC7, ZNF160, SHMT2, FAF2, UBE2Q1, THADA, EEIG1, CRELD1, SPTAN1, PFKM, SNRNP48, HSPG2, COPB2, DDX46, NPEPPS, CYP51A1, SGSM2, PEX1, TMEM184A, RCCD1, ANK3, COPG1, HARS2, TWF2, GALT, ENPP2, DLG1, RNF123, POLG, SPIN3, SREK1, SLC52A2, SLC9A6, TCF25, CD151, NFATC4, SPMIP5, TSPAN17, SLC26A6, ANAPC4, TRAF5, H3-3B, RFNG, ITGB1, DAPK1, NPAS2, FXYD1, HPS4, PRMT5, FXYD7, ERCC3, P2RX6, CHD9, SRP14, NEDD4L, AKIP1, GSAP, TMEM107, PCYT2, RPS24, ATG16L2, MARK3, NLRC5, DDX39A, ATOSB, TPP2, SYTL3, CFAP20, TRAPPC6B, DYNC1H1, PLK3, SRA1, GDI2, STRN4, PSMD2, ECHDC2, KCNAB2, DUS1L, PPT1, TPM1, ORMDL1, HSPB7, ATAT1, DPP9, HAAO, ARF5, STING1, LZTFL1, TMEM94, FMO4, SSBP4, TMEM214, DUOXA2, NOL11, NFKB2, JAK1, ADM, ACTR3, PRKAG2, RENBP, DPH7, BTN3A2, TMEM185A, WBP1, DHRS1, SRSF7, NOP2, CSPP1, COASY, NARF, EME2, GDAP1, SERAC1, TMEM126B, PA2G4, COMTD1, PPIL2, CKB, RPS21, CHD2, NAGK, BTF3, CDK20, CD22, RALGDS, SYNM, COG4, HNRNPA3, DZIP3, C1R, BAG6, PSRC1, ITPRID2, MSRB1, LRP1, CACNB3, MFSD8, UBA5, JAG1, DYNLL1, FBF1, AMT, CCDC136, DHX37, RPS18, ADAMTS1, CD9, CHCHD7, TRIM2, HDAC8, PNCK, PREB, ATP6AP1, RASL10A, TMEM91, EIF2A, HMGN1, PDXDC1, NLK, SPAG5, RPS20, ANAPC5, IFT22, WAC, KRT80, ANXA6, KIFC2, TNFAIP2, MED8, RPS27L, PIP4K2C, NEMF, RALGAPA1, PAPOLG, C1orf159, PTCH1, KATNBL1, LAMP1, EWSR1, GUCY1A1, XPNPEP1, VPS51, MYH11, NSG1, IMPDH2, SETD5, ZSWIM7, GTF2H2, SH3TC1, FIBP, GLA, SHKBP1, SCLY, TGFBI, NID2, MVD, TSLIG3C, MOB2, RUNDC3A, MMAB, TVP23C, AMHR2, RPS3, C9orf72, NUDT22, MRPL28, NGLY1, PCK2, ETHE1, TRIP10, BAP1, ULK2, NSMF, YDJC, ZDHHC4, NACA, BAZ2A, CPLANE1, EIF2B4, IGF2R, MYO9B, E2F4, INPPL1, RIPK1, P4HTM, NDRG4, PTPRS, NFKBIA, ZWINT, PCBP2, NT5DC2, THAP7, POMT1, MT2A, ZDHHC5, ATP5F1D, SH3BP2, MICAL1, PGGHG, PLPP5, HDAC3, GNB2, UCHL1, FAHD2B, CALM3, CLEC16A, CCDC24, EFEMP2, PIGA, THOP1, TFG, SKIC2, RPL14, FANCA, MAP2K7, MKRN2, USP21, TRO, UBL5, AKT2, KLC2, DKC1, PNPLA2, CCDC82, TANC1, MAD2L2, CNPPD1, ADSL, CAPN3, SMPD4, EIF5A, HDAC7, LDLRAP1, DLG4, RAB26, ECSIT, CREB3, CSRP1, DPF1, SLC25A11, NPM1, MED25, MIB2, RNASEH2B, POLR3C, CACNB4, ZNF655, METTL23, SGCE, ACTR1B, GBGT1, NEIL1, MFN2, RUSC1, DEF8, KIF22, TMEM161A, STK40, GTF2H4, PSMC1, RAB15, FANK1, MAT2A, TMEM150A, USP14, MLF2, COQ8B, PTGES2, PLEKHG5, MBP, DYRK1B, SULF2, SLC2A3, PTDSS2, AAMP, PELP1, PTMA, MDK, ANXA4, CAPZB, C8orf33, RNF214, TRABD, CCDC125, BRF1, CUL7, GSDMB, MRPL2, GGH, USP11, DRC12, SLC44A2, OSBPL2, ACY1, MAPK7, PDCD6, TRPC4, SLC35H1, NUP160, TCF3, APTX, BCAM, SMARCD3, RBBP7, IQCK, ESRP2, ATP6AP2, HCFC1R1, CYB5R1, TIE1, CDC23, DDX3Y, SAFB, GRHL1, NAA25, POT1, HAUS5, TIMELESS, FAM3A, PABIR3, RPS27A, NBPF12, AUP1, NUP62, LIG3, TRIM16, RTF2, CROCC, MAGED2, P3H1, RPL28, ATAD3B, COPS5, SLC75A1, STX16, HSD11B1L, CEP290, WDR19, PRR14, RPS13, LMF2, CTU2, NBPF9, EIF3M, TINF2, SELENOP, CACTIN, LRRC57, PNP, LDAF1, RTTN, RPS28, GBA1, CELSR1, ANKRD36B, CDC40, RANBP3, FMO1, RHBG, ASCC2, RGS2, DRAP1, CPSF7, HMGA1, GBP3, FAHD2A, CBLB, KLHDC9, CDK18, BOC, TMEM141, KHDC4, CEACAM19, STRADA, ZNF333, ADARB1, REC8, TBC1D20, TTC23, RPS7, GABRG2, MTF2, APEX1
